Paper: PMC2784461
Gene lists read by software from the paper's tables and supplementary files (Rummagene). Names were converted to human gene symbols, whatever the organism studied; row order is not kept.

Column: 1472-6963-9-209.nxml--Focus_group
Caption: study with respect to the health administration agencies. A total of 82 GPs and **1**  Characteristics of the focus group participantsG1G2G3G4G5G6G7G8G9G10G11
Genes (7): CLIC1 GPANK1 PRB3 BAG6 MSH5 WHR1 C6orf47
